Paper: PMC2955037
Gene lists read by software from the paper's tables and supplementary files (Rummagene). Names were converted to human gene symbols, whatever the organism studied; row order is not kept.

Column: 1471-2407-10-502.nxml--Gene
Caption: they express he lowest levels of endogenous miR-183. Cells were reverse transfected, incubated for 7**2**  Dysregulated genes following overexpression of miR-183CAV1CD68CASP2BAG3TPM1BRCA1NCOA4**VIL2SNCGEPHA2MYBL2KRASFYNFGFR4
Genes (13): BAG3 BRCA1 CASP2 CAV1 CD68 EPHA2 FGFR4 FYN KRAS MYBL2 NCOA4 SNCG TPM1
